Source: Rummagene, which extracts columns of genes from supplementary tables. Genes are given as human symbols even where the study used another organism, and not in the table's order.

Genes (5): C1QL3, KRT1, KRT20, KRT3, KRT5
Column: peerj-cs-07-727-s001.xlsx-Table_1-Unnamed_3
Caption: IL1 Data  Click here for additional data file

Paper: PMC8594588
